Gene lists read by software from the paper's tables and supplementary files (Rummagene). Names were converted to human gene symbols, whatever the organism studied; row order is not kept.

Genes (209): AAR2 ACP6 ACSS2 ACTL10 ADAMTSL4 ADGRF4 AHCY ALOX5AP ANKRD34A ANKRD35 ANP32E ANXA9 APH1A ARHGEF26 ARNT ASIP ASXL1 BCL2L1 BCL9 BNIPL BOLA1 BPIFA1 BPIFA3 BPIFB1 BPIFB2 BPIFB3 BPIFB4 BPIFB6 BRCA2 C2CD4D CA14 CBFA2T2 CCM2L CCNL1 CD2AP CDC42SE1 CDK5RAP1 CELF3 CENPQ CEP250 CERS2 CGN CHD1L CHMP4B CIART CNBD2 COMMD7 CPNE1 CRISP1 CRISP2 CRISP3 CTSK CTSS DEFB112 DEFB114 DEFB119 DEFB121 DEFB124 DHX36 DNMT3B DUSP15 DYNLRB1 E2F1 ECM1 EFCAB8 EIF2S2 EIF6 ENSA EPB41L1 ERGIC3 FCGR1A FMO5 FOXS1 GABPB2 GDF5 GGT7 GJA5 GJA8 GLYATL3 GMPS GOLPH3L GPR149 GSS HCK HJV HM13 HMGB1 HORMAD1 HSPH1 ID1 ITCH ITGA10 KATNAL1 KCNAB1 KIF3B KL LEKR1 LINGO4 LIX1L LYSMD1 MAP1LC3A MAPRE1 MBNL1 MCL1 MEDAG MINDY1 MLLT11 MME MMP24 MMP24OS MMUT MRPL9 MRPS21 MTMR11 MYH7B MYLK2 N4BP2L1 N4BP2L2 NCOA6 NECAB3 NFS1 NOL4L NUDT17 OAZ3 OPN5 OTUD7B P2RY1 PDRG1 PDS5B PDZK1 PEX11B PGK2 PHF20 PI4KB PIAS3 PIGU PIP5K1A PKHD1 PLAGL2 PLCH1 PLEKHO1 POFUT1 POGZ POLR3C POLR3GL PRKAB2 PROCR PRPF3 PRUNE1 PSMB4 PSMD4 PTCHD4 PXMP4 RALY RAP2B RBM39 RBM8A REM1 RFC3 RFX5 RHAG RIIAD1 RNF115 ROMO1 RORC RPRD2 RXFP2 SACK1C SCAND1 SCNM1 SELENBP1 SEMA6C SETDB1 SF3B4 SLC33A1 SNTA1 SNX27 SPAG4 SSR3 STARD13 SUCNR1 SUN5 SV2A TARS2 TDRKH TEX26 TFAP2B TFAP2D THEM4 THEM5 TIPARP TIPE2 TM9SF4 TMOD4 TNFRSF21 TP53INP2 TPX2 TRPC4AP TTLL9 TUFT1 TXNIP USPL1 VEPH1 VPS45 VPS72 XKR7 ZAR1L ZNF341 ZNF687
Column: 12711_2024_886_MOESM11_ESM.xlsx-Table_S7-Gene_name

Paper: PMC10905913
